Paper: PMC9539278
Gene lists read by software from the paper's tables and supplementary files (Rummagene). Names were converted to human gene symbols, whatever the organism studied; row order is not kept.

Column: PRCA-16-0-s001.docx-3-Assay
Genes (23): CX3CL1 CSF1 SIRT2 CXCL9 CCL23 STAMBP CCL2 OSM TGFA CST5 IL2RB TNFRSF9 NTF3 CXCL11 IL4 IL33 AXIN1 IL12B CD8A SULT1A1 CXCL10 ARTN NGF

Column: PRCA-16-0-s001.docx-4-Assay
Genes (36): TNF LTA OSM IL2 TGFA IL12B ARTN IL17C CSF1 GDNF CCL20 ADA NTF3 IL17A TNFRSF11B CCL2 NGF IL33 SULT1A1 SIRT2 CXCL10 CCL7 CCL23 KITLG CCL19 TNFRSF9 CST5 CXCL11 CXCL9 IL10RB IL7 STAMBP CCL3 IL6 AXIN1 CCL4
